Paper: PMC3103783
Gene lists read by software from the paper's tables and supplementary files (Rummagene). Names were converted to human gene symbols, whatever the organism studied; row order is not kept.

Column: v319.xml-Table_1-Neuroblastoma_gene
Genes (64): ACLY, ARC, ARRDC2, AURKA, BASP1, BCL2, BEX1, BIRC5, BLM, BRIP1, BTBD3, CAPRIN1, CBX1, CCT4, CD44, CENPN, CHD4, CNR1, CRMP1, CXCL14, DDX1, DKC1, DLK1, DPYSL2, E2F1, EIF2B5, FYN, GATA3, H3-3B, HNRNPA0, HNRNPA2B1, HNRNPAB, HNRNPM, HSPB7, INA, JPH1, JUNB, LDHA, LGALS3BP, MEN1, MLLT11, MYCN, NCAM1, NEK2, NTRK1, NTRK2, PCOLCE, PFN2, PLK1, PLK4, PON3, PRSS3, PSMD2, PTDSS1, RGS5, SEC62, SLIT3, SNRPN, TERT, TK1, TNKS2, TUBA1A, TUBA3D, UCHL1
